Paper: PMC9834302
Source: Rummagene, which extracts columns of genes from supplementary tables. Genes are given as human symbols even where the study used another organism, and not in the table's order.

Column: 41398_2022_Article_2302.nxml--Kuan_et_al_2020
Caption: Across the remaining 6**3**  Functional pathways of 11 replicated proteins associated with PTSDSKR3NCANBCANMSR1PVRTNFRSF21DRAXINCLM6SCARB2CPMSIGLEC1
Genes (17): BCAN ADAM22 CTSS TNFRSF21 MDGA1 FLRT2 DRAXIN MSR1 DDR1 CPA2 NCAN ACVRL1 EDA2R VWC2 CTSC CD200 PVR

Column: 41398_2022_Article_2302.nxml--Discovery_subsample
Caption: Across the remaining 6**3**  Functional pathways of 11 replicated proteins associated with PTSDSKR3NCANBCANMSR1PVRTNFRSF21DRAXINCLM6SCARB2CPMSIGLEC1
Genes (8): RGMA CD300LF TNR SMPD1 CPM SIGLEC1 CNTN5 SCARB2

Column: 41398_2022_Article_2302.nxml--Replicated_protein; 41398_2022_2302_MOESM1_ESM.docx-1-Unnamed_0
Caption: Across the remaining 6**3**  Functional pathways of 11 replicated proteins associated with PTSDSKR3NCANBCANMSR1PVRTNFRSF21DRAXINCLM6SCARB2CPMSIGLEC1
Genes (10): NCAN TNFRSF21 CPM SIGLEC1 MSR1 ACVRL1 DRAXIN SCARB2 BCAN PVR
